Paper: PMC8925864 (part 2 of 2)
Gene lists read by software from the paper's tables and supplementary files (Rummagene). Names were converted to human gene symbols, whatever the organism studied; row order is not kept.

Column: Table_3.XLSX-Oligodendrocyte-Gene_Symbol
Caption: all cell types (Supplementary Figure 4, see also Supplementary Data Sheet for Figure Legends, **Supplementary Data Sheet Table S3A**)  Click here for additional data file
Genes (624): AAK1 AAR2 ABCC2 ABCD4 ABCG5 ABHD10 ABHD17B ABITRAM ACAD11 ACAP2 ACBD3 ACLY ACOX1 ACSF2 ACVR2A ACVR2B ACYP2 ADAMTS16 ADCY3 ADTRP AFF2 AHCYL2 AIMP1 AIRIM AKR1E2 ALAS1 ALG11 ALG12 ALG13 ALKBH7 ALPK1 AMBRA1 ANKLE2 ANKRD27 ANKRD36C ANKS6 APBA1 APBA2 APOL1 APOL6 ARGLU1 ARL10 ARMC9 ARPC4 ARSD ASAP1 ASIC4 ATP11C ATP5MC3 ATP5PO ATP6V1H ATXN7 B4GAT1 BABAM2 BBS12 BCO1 BCS1L BEND5 BHLHE40 BIRC6 BLVRA BPTF BTF3 BTNL9 C14orf119 C19orf47 C1D C3AR1 C6orf120 CA11 CALD1 CALN1 CAMK4 CARM1 CASD1 CATSPERE CC2D2A CCDC81 CCDC90B CCNE2 CCT4 CD151 CD163L1 CDC14A CDC6 CDCA8 CDHR3 CDK13 CDK2AP2 CDKN1B CDT1 CENPE CENPX CEP57L1 CEP89 CFLAR CHD9 CHST8 CHTF8 CHURC1 CINP CKAP4 CLIP1 CLPB CNEP1R1 CNIH2 COA3 COL12A1 COL28A1 COQ8A COX7A2 COX7A2L CPEB1 CPLX3 CPNE5 CREB3L1 CRLF3 CRTC2 CTNNA1 CUEDC1 CYTH4 DAPK1 DDHD2 DDX31 DDX3Y DDX5 DEK DKC1 DLG3 DMAC2 DMD DNAAF19 DNAH10 DNAJB11 DNAJC12 DNAJC19 DNAJC27 DNAJC8 DNMBP DOCK9 DPH3 DPP3 DSCAM DYNLT1 E2F3 EBLN2 ECHDC1 ECT2 EDARADD EEF1E1 EFCAB13 EIF1AY EIF3B EIF5A2 ELMO3 EMC7 EMSY EPC1 EPS8 ERCC6 ETS1 EXOSC4 FAM149A FAM194C FAM222B FAM43B FARP2 FBXL6 FBXO17 FGL2 FHAD1 FHL1 FIS1 FKBP1B FN3KRP FNIP1 FOXO3 FRA10AC1 FRAS1 FRMD4A FRS3 FRYL FSIP1 GABPB1 GALNT11 GAPVD1 GBF1 GCNT1 GDE1 GEMIN5 GEMIN7 GEN1 GFRA2 GGACT GINM1 GIT2 GLIPR1 GLUD2 GNB1L GNE GNL3L GNPDA1 GPHN GPR85 GPX2 GRIN3A GSTA4 GSTM3 GTPBP4 GXYLT2 H2BC18 H2BC21 H4C3 H4C4 HFE HIPK1 HM13 HMGN3 HNRNPA0 HNRNPA2B1 HNRNPDL HNRNPU HOOK3 HPRT1 HPS5 HSBP1L1 HSDL1 IBA57 ID1 IER3IP1 IFT172 IFT27 IFT74 IGFBP5 IKBKB IKBKE IKBKG IL20RA ILDR2 ILF2 INAFM2 INPP5F IRF1 ITPR2 ITSN1 ITSN2 JAGN1 KANK1 KAT6A KCTD7 KDM1A KDM5B KDM5C KDM5D KDM6A KIF5A KIF7 KIN KLF7 KLHDC9 KLHL25 KLHL26 KLHL4 KPTN LACTB2 LARP1 LGMN LHFPL6 LLPH LOC728392 LPCAT4 LPP LRP1B LRRC37B LRRC7 LRRC73 LRRTM1 LRRTM4 LYPD6 LYSMD2 MAB21L3 MACROD2 MAD2L1BP MAGED1 MAGI2 MAGOH MAK MAL MAML1 MAN1A1 MARK1 MAT2B MBD2 MCAT MCM5 MCTP2 MECR MED12L MEIOC MEIS2 MEMO1 METTL16 METTL24 MGAT5 MMP16 MMRN2 MOB1A MOB2 MPLKIP MRAP2 MRFAP1 MRPS21 MRPS34 MSRA MTG1 MTMR12 MTRF1 MUL1 MXRA7 MYD88 MYH15 MYO1E MYO9A MYOF MYPOP NAV1 NAXE NDRG3 NDUFA1 NDUFB11 NDUFS7 NFATC2 NFKBIB NIP7 NIPAL3 NKTR NLGN4Y NLN NOCT NOL4 NOLC1 NOMO3 NPM3 NR2C2AP NR2F6 NSMCE1 NT5DC3 NUBPL NUDT13 NUDT9 NUP214 NXF1 OAT OMG OPA3 OPRM1 OTOF P2RY13 P3H2 PABPC1L PAFAH1B2 PATZ1 PAXIP1 PCDH11Y PCDH15 PCDHB4 PCDHB5 PCDHB8 PCDHGA9 PCK1 PCSK1N PCSK5 PDLIM1 PDLIM5 PDP2 PDZRN3 PGAP4 PGM1 PHC3 PHF3 PIK3R4 PINX1 PIP4P1 PKIG PLAA PLEKHG1 PLK2 PLK3 PLOD2 PMPCB PNLDC1 POLD1 POLR1A POLR3D POLR3G POMP PPFIBP1 PPL PRADC1 PRDX4 PRELID3A PRICKLE3 PRKD1 PRKX PRR5 PRTG PSMD12 PSMD2 PTGDR2 PTH2R PTPN20 PTPN21 PTPRA PXK PXMP2 PXMP4 PXYLP1 QNG1 QSOX2 R3HDM1 RAB11FIP1 RAB33B RAB40A RAB6C RAD23B RADX RALBP1 RALGPS2 RANBP10 RBAK RBM26 RBMXL1 RBX1 RCC1L REV1 RFT1 RGS5 RIC3 RIT2 RNASET2 RNF135 RNF185 RNFT2 RNGTT ROBO3 RPL39 RPS4Y1 RPS6KA3 RPSA RRBP1 RSRC1 RWDD1 SAAL1 SAE1 SAMD9 SCFD2 SCOC SCUBE2 SEPHS1 SERTAD2 SERTAD3 SERTAD4 SERTM1 SESN1 SGTB SH2D3C SH3BP1 SH3GLB1 SHE SHISA9 SHMT1 SIK3 SIPA1L1 SIRPB1 SLAMF8 SLC10A7 SLC16A6 SLC25A43 SLC25A5 SLC34A3 SLC35A5 SLC35B4 SLC39A9 SLC67A2 SLC9A1 SLF2 SLTM SMG1 SMIM10 SMIM3 SMIM30 SMTNL1 SNW1 SOCS7 SPCS2 SPG11 SPHKAP SPI1 SPIN3 SPOP SPTLC2 SRARP SRRM2 SRSF5 SSH2 SSR2 SSTR1 STAT3 STIL STK32C STOML1 STX8 SUN1 SUV39H1 SYCE2 SYCP2 SYK SYNC SYNE1 SYNE2 TAF5L TAF9B TAS2R4 TBC1D12 TCP11L2 TGDS TIMCC TMED3 TMEM138 TMEM150B TMEM183A TMEM186 TMEM196 TMEM240 TMEM86B TMEM98 TNPO3 TNRC6A TNRC6C TOMM22 TOMM34 TRABD2A TRADD TRAK1 TRANK1 TRAPPC4 TRIM24 TRIM3 TRIM52 TRIO TRMT11 TRPC5 TSC1 TSHR TSPAN33 TSPYL5 TTC21B TTC9C TTLL3 TTPAL TUBA3D TUBD1 TUBE1 TUT4 TYW3 UBL3 UBL7 UBXN2A UQCR11 URB1 USP3 USP30 USP34 USP9Y UTY UXT VBP1 VCAN VIPAS39 VPS25 VPS35 VSX1 VTA1 VTI1B WBP2NL WDR83OS WRAP53 XTBD1 YARS2 YKT6 YPEL1 YWHAQ ZCCHC9 ZFAND2A ZFP14 ZFX ZFY ZFYVE1 ZMYM6 ZNF138 ZNF154 ZNF160 ZNF227 ZNF284 ZNF35 ZNF366 ZNF367 ZNF383 ZNF507 ZNF549 ZNF574 ZNF587 ZNF610 ZNF638 ZNF677 ZNF684 ZNF747 ZNF765 ZNF777 ZNF789 ZNF836 ZNF841 ZNF91 ZNHIT1

Column: Table_3.XLSX-Excitatory-Gene_Symbol
Caption: all cell types (Supplementary Figure 4, see also Supplementary Data Sheet for Figure Legends, **Supplementary Data Sheet Table S3A**)  Click here for additional data file
Genes (530): AAGAB AAK1 ABHD4 ABHD5 ABRAXAS2 ACACA ACAD10 ACADL ACBD6 ACOT1 ACTL10 ACYP1 ADAM33 ADAT1 ADO AGAP6 AGO1 AIFM2 AKAP5 AKAP6 ALG3 ALG6 ALKBH1 ALYREF AMPH ANKRD10 ANKRD36C ANKRD39 ANKRD55 APAF1 APCDD1 APPL1 ARHGAP19 ARHGAP32 ARL6IP6 ARX ASXL1 ATG16L1 ATP6V0A1 ATP8B1 ATPAF1 AURKC BBS7 BCAS4 BCL7B BLACAT1 BMP4 BMP8B BPHL BRCA1 BRWD3 BSPRY BTF3 BTNL9 C21orf91 C3orf62 C4orf33 CA10 CACHD1 CARHSP1 CARS2 CASZ1 CAT CBLB CBX3 CBX4 CCDC106 CCDC110 CCDC124 CCDC17 CCDC25 CCDC34 CCDC60 CCNA2 CCNG2 CCNI CD55 CDCA4 CDK5RAP1 CDK5RAP2 CDK6 CDKAL1 CEP162 CFAP61 CFAP90 CFLAR CHCHD2 CHCHD6 CHD1 CHID1 CHURC1 CIB2 CLCF1 CLDN15 CLSPN CLUL1 CLXN CNGB1 COG1 COG2 COG6 COMMD2 COTL1 CPLX3 CPSF7 CPT1B CR1 CRIM1 CRIP3 CRTAP CTBP2 CTRL CTSL CYB5D2 CYB5R2 CYP7B1 DCAF1 DCAF4 DCTD DCUN1D5 DDX3Y DENND1B DGKA DGKI DISC1 DISP1 DLST DLX6 DNAJC22 DOCK3 DPH3 DPY19L2 DRAM2 DTWD1 DUSP2 DUSP4 DYSF EBLN2 EHMT1 EIF1AX EIF4ENIF1 ELMOD2 ELMOD3 ELOB EML1 EPHA4 ERLIN2 ESR2 EVA1C F3 FAABTP FAM131C FAM222B FAM89A FANCD2 FASTKD1 FASTKD4 FBXL13 FBXO33 FBXO34 FCGR3A FDPS FKBP1A FLVCR1 FOXO3 FREM3 FRYL FZD6 GAB3 GABRR2 GALNT2 GAS1 GBE1 GDAP1L1 GDPGP1 GEMIN5 GET3 GGACT GLYCTK GNE GNL2 GNLY GNPDA1 GPD1L GPR135 GPX7 GRHL2 GRIA4 GSTM3 GSTM4 GSTM5 GSTO2 GTF2I GTF3C6 GUCY1A1 H2AZ2 H2BC18 HACE1 HEMK2 HEXA HEYL HFE HMG20B HNMT HNRNPL HPR HPSE HTR6 HTRA1 IDH3A IER3IP1 IFT122 IGFBPL1 IGSF11 IKBKB IL18 IL20RA IL33R IL7 IMMT INSR INTS7 IQGAP2 ISCA2 ITGAM JRKL KCNIP2 KCNQ5 KHDRBS2 KICS2 KIF13A KIF26B KIF5B KITLG KLF6 KPNA1 LANCL3 LARP7 LARS2 LEF1 LMLN LOXL2 LRRC17 LRRC4 LRRC7 LRRTM4 LRTOMT LSM6 LSR LVRN LYRM4 LYSMD2 MAML1 MAPRE1 MARK2 MAST4 MCTP2 MDM2 MECR MED19 METTL22 METTL8 MEX3D MFNG MID2 MILR1 MKKS MKRN1 MLF1 MLF2 MLLT10 MLLT6 MMRN2 MPST MRO MRPL54 MTFR1 MTX2 MYBPC1 MYL9 MYO16 MYPOP NAPB NARF NAT10 NCKAP5 NCOR1 NDNF NDUFB9 NFAM1 NFYA NFYB NGFR NHLRC1 NLGN4Y NME5 NPAP1 NPIPA3 NPIPB15 NPNT NR1H2 NSUN6 NTNG1 NUBPL NUDT16 NUP54 NUTM2D NXPH2 OAF OGG1 OSTF1 OTOF OTUD3 P3H2 PALM2AKAP2 PAPOLG PAQR3 PARP8 PATJ PCDH11Y PCDHGA1 PDK4 PDZD8 PEX16 PHAX PHC3 PHF13 PHF23 PHTF1 PIAS4 PITPNA PKP2 PLEKHM3 PLGRKT PLSCR1 PML PMS1 POLD1 POLR2G POLR3K PPP2R5C PRDM6 PRDX1 PRELID1 PRELP PRICKLE1 PRIM2 PROM2 PRPF40B PSMB6 PSMC3 PSMC6 PSTPIP2 PTH2R PTPN11 RAB11FIP1 RAB2B RAB39A RAB9B RAE1 RAP2C RBBP7 RBM25 RBM34 RBMX2 REC114 RELL1 RENBP RET RETREG3 RGL1 RMND5B RNFT2 RNPC3 ROBO3 RP9 RPL26 RPL9 RPRD2 RPRM RPS4Y1 RPS7 RRM2B RRP36 RTN4R RUVBL1 SAC3D1 SAP30 SEC24B SELPLG SEPTIN1 SEPTIN10 SERINC4 SGCD SH3BP4 SHPRH SIPA1L1 SLAMF8 SLC25A15 SLC25A17 SLC25A4 SLC29A3 SLC30A3 SLC31A2 SLC33A1 SLC43A1 SLC60A1 SMIM30 SMPD4 SMURF1 SMURF2 SMYD4 SND1 SPACDR SPI1 SPOP SPRED1 SRFBP1 SRGAP2B SRSF8 STAT2 STIL STK35 STN1 STX5 SUB1 SYN2 TACR1 TAF11 TAF12 TANGO6 TBR1 TCEA2 TCEAL2 TCF20 TCFL5 TDRD3 TDRD7 TEAD4 TEFM TEPSIN TEX10 TEX9 TFCP2 TFCP2L1 THAP4 THOC5 THOC6 TMBIM4 TMED5 TMEM223 TMEM272 TMEM60 TMEM74 TMUB2 TNFSF12 TNRC6C TOR1AIP1 TPMT TPPP3 TPX2 TRAPPC2 TRDN TRIM9 TRMO TRPC4 TSHR TTLL1 TTLL9 TTPA TUG1 TULP3 UBA7 UBE2Q1 UBE2Q2 UBE2R2 UCHL1 UNC5B URB2 USP12 USP17L2 UTY UVSSA UXS1 VAX1 VN1R1 VPS4B WDR11 WDR36 WDR54 WDR70 WRAP73 WRN XKR9 XRN1 YEATS2 YWHAG ZBED4 ZBED8 ZDHHC3 ZFP91 ZFY ZIM2 ZNF140 ZNF157 ZNF17 ZNF273 ZNF394 ZNF432 ZNF442 ZNF497 ZNF57 ZNF597 ZNF608 ZNF615 ZNF624 ZNF627 ZNF665 ZNF691 ZNF7 ZNF718 ZNF774 ZNF780A ZNF79 ZNF791 ZNF793 ZNF830 ZNF879 ZSCAN30 ZSCAN9

Column: Table_3.XLSX-Inhibitory-Gene_Symbol
Caption: all cell types (Supplementary Figure 4, see also Supplementary Data Sheet for Figure Legends, **Supplementary Data Sheet Table S3A**)  Click here for additional data file
Genes (559): AAGAB AARS2 ACACA ACAD10 ACADL ACBD6 ACOT1 ACYP1 ADAM17 ADAMTS14 ADAT1 AFAP1L1 AGAP6 AGO1 AHI1 AIFM2 AKAP5 AKAP6 ALG13 ALK ALKBH1 AMPH ANKRD10 ANKRD36C ANKRD39 ANO6 ARFGEF3 ARHGAP19 ARHGAP32 ARHGEF37 ARX ATG16L1 ATP8A1 ATP8B1 ATPAF1 AUH BBS7 BCL11B BCL7B BIN2 BLACAT1 BMP8B BORCS8 BRCA1 BSPRY BTF3 BTNL9 C22orf23 C3orf62 CA10 CACHD1 CARD14 CARHSP1 CARS2 CASZ1 CAT CBLB CBX3 CBX4 CCDC106 CCDC149 CCDC17 CCDC25 CCDC34 CCDC60 CCNA2 CCNG2 CCNI CCNL1 CD300LF CD46 CD55 CDC37L1 CDH3 CDK13 CDK14 CDK6 CDKAL1 CEP162 CFAP61 CFAP90 CFLAR CHCHD2 CHCHD6 CHID1 CHST10 CHURC1 CIB2 CINP CLDN15 CLSPN CLTCL1 CLUL1 CLXN CNGB1 COG1 COG2 COG6 COL1A2 COL23A1 COMMD2 COQ9 COTL1 CPLX3 CPSF7 CPT1B CR1 CRIM1 CRTAP CRY1 CTBP2 CTNNA1 CTNNA2 CTRL CTSL CTTNBP2NL CYB5R2 CYGB CYP46A1 CYP7B1 CZIB DBNL DCAF1 DCAF4 DCTD DENND1B DGKA DGKI DISP1 DLX6 DNAH2 DNAJB12 DOCK3 DPY19L2 DRAM2 DSCC1 DUSP4 DVL2 DYNC1I2 DYSF ECHDC1 EEF1AKMT3 EGLN3 EHMT1 EIF1AX EIF4ENIF1 EIF4G3 ELMO3 ELMOD2 ELMOD3 ELOB EMILIN1 ENDOU EPHA4 ERLIN2 ESR2 ESYT1 EVA1C EXOSC4 F3 F5 FAABTP FAF1 FAM131C FAM153A FAM89A FANCD2 FASTKD4 FBXO33 FBXO34 FCGR3A FIG4 FKBP1A FKTN FLVCR1 FOXO3 FRYL FTSJ3 FZD6 GAB3 GABBR2 GABRR2 GALNT2 GASK1A GBE1 GBF1 GDAP1L1 GDPGP1 GEMIN5 GET3 GGACT GGT7 GHR GLCCI1 GLYCTK GNE GNLY GNPDA1 GPATCH2 GPHN GPRIN3 GRHL2 GRIA4 GSG1 GSTM4 GSTM5 GSTO2 GTF2F2 GTF2I HACE1 HEATR3 HEMK2 HERC1 HEXA HEYL HMG20B HNRNPA2B1 HNRNPK HPR HTRA1 IFT38 IFT81 IGFL2 IGSF11 IKBKB IL20RA IL33R IL7 ILRUN INSR INTS10 INTS7 IQGAP2 IRS1 ISCA2 JRKL KANSL1L KCNQ5 KHDRBS2 KICS2 KIF26B KITLG KLHL35 KPNA1 LAMTOR1 LANCL3 LARP7 LARS2 LEF1 LIPG LMLN LOXL2 LRRC4 LRRC7 LRTOMT LSM6 LSR LVRN LYSMD2 MAML1 MAML3 MAP3K9 MARK2 MAST4 MDM2 MDM4 MECR MED19 METTL14 METTL22 METTL24 METTL8 MEX3D MKRN1 MLEC MLF1 MLF2 MLLT10 MMP2 MOCS2 MPST MRPL41 MRPL54 MRPS2 MRPS25 MSANTD2 MTX2 MYL9 MYO16 MYO6 MYPOP NAPB NARF NAT10 NCKAP5 NCOR1 NDNF NDUFB9 NELL1 NFYB NGFR NICOL1 NKAPD1 NPIPA3 NPNT NR1H2 NR4A3 NSMCE2 NSUN6 NTNG1 NUBPL NUTF2 NUTM2D NXPH2 OAF OGG1 ORC6 OSTF1 OTOF OTUD3 PALM2AKAP2 PAPOLG PAQR6 PARP8 PATJ PCGF3 PCSK6 PDIA5 PDK1 PDLIM4 PDZRN4 PEX16 PHAX PHC3 PHF11 PHF13 PHF23 PHTF1 PIAS4 PIPOX PITPNA PLEKHO2 PLN PLPPR3 PLSCR1 PMS1 PNO1 POGZ POLR2G POLR3K POU6F2 PPP2CA PPP4R2 PRDM6 PRDX1 PRELID1 PRELP PRICKLE1 PRIM2 PROM2 PSMB6 PSMC3 PSMC6 PTH2R PURG PXMP4 RAB2B RAB7A RAB9B RAD52 RAE1 RASEF RBBP6 RBBP7 RBM25 RBM34 RBM5 RBMX2 RC3H2 REC114 RENBP RET RETREG3 REV1 RMND5B RNFT2 RNPC3 RNPEP RP9 RPL26 RPL9 RPRM RPS24 RPS4Y1 RPS6KA6 RPS7 RRP36 RSPRY1 RTTN SAC3D1 SEC24B SECISBP2 SEL1L3 SELPLG SEMA4D SEPTIN1 SERPINB6 SF3B1 SFPQ SGCD SGIP1 SHC3 SHC4 SHPRH SIPA1L1 SLAMF8 SLC22A3 SLC22A5 SLC25A17 SLC25A28 SLC25A4 SLC27A5 SLC29A3 SLC30A3 SLC33A1 SLC35B3 SLC68A1 SMG1 SMIM30 SMPD4 SMURF1 SMURF2 SMYD2 SMYD4 SNAPC3 SND1 SNRPA1 SNX18 SNX27 SPACDR SRFBP1 SRL SRSF8 ST18 STAB2 STAT2 STIL STK35 STN1 STRIP2 STX5 TACR1 TAF11 TAF12 TANGO6 TASP1 TBR1 TCEA2 TCEAL2 TEAD4 TEFM TEK TESK1 TEX9 TFCP2 TFCP2L1 TGFB3 TGFBR1 THOC6 TIGAR TINCR TIPE3 TMBIM4 TMED5 TMEM131L TMEM223 TMEM272 TMEM74 TNFSF12 TOP2B TOR1AIP1 TPMT TPPP3 TPX2 TRDN TRIM9 TRMO TRMT44 TRPC4 TSKU TSNARE1 TSNAX TSPAN13 TSPAN18 TTC21B TTC39A TTC39C TTLL1 TTLL9 TTPA TUG1 TULP3 UBA7 UBE2D1 UBE2Q1 UNC5B UQCRQ URB2 USP12 USP17L2 USP3 USP37 UXS1 UXT VAX1 WDCP WDR11 WDR19 WDR36 WDR54 WRN XKR9 XKRX XRN1 YEATS2 YKT6 ZBED4 ZBTB49 ZFR2 ZFY ZIM2 ZMAT5 ZNF157 ZNF266 ZNF273 ZNF383 ZNF394 ZNF442 ZNF497 ZNF503 ZNF518B ZNF555 ZNF57 ZNF597 ZNF608 ZNF615 ZNF627 ZNF691 ZNF699 ZNF774 ZNF780A ZNF791 ZNF793 ZNF830 ZNF841 ZNF879 ZNF91 ZSCAN9 ZUP1

Column: Table_6.XLSX-Data_S_06-Gene_Symbol
Caption: Click here for additional data file
Genes (179): ACO1 ADD1 ADD2 AK1 ANK1 ANK2 AP1B1 AP2A1 AP2A2 AP2B1 AP2M1 ARF1 ATP1A1 ATP1A2 ATP1A3 ATP1B1 ATP2A2 ATP5F1A ATP5PO ATP6V0A1 ATP6V1A ATP6V1B2 BSN CACNA2D1 CADPS CALB2 CAMK2A CAMK2B CAMK2D CAMK2G CASK CDC42 CDK5 CKB CLTC CNP CNTN1 COXFA4 CS CTNNB1 DCTN1 DLG1 DLG2 DLG4 DLGAP1 DLGAP3 DLST DNM1 DPYSL2 EEF1A1 ENO2 FLOT2 GAD1 GAPDH GLUD1 GLUL GNAI1 GNAQ GNAZ GNB1 GRIA1 GRIA2 GRIA3 GRIA4 GRIN1 GRIN2A GRIN2B GRM2 GRM3 HK1 HOMER1 HPCA HSP90AA1 HSPA2 HSPA4 HSPA5 HSPD1 IDH3A ITPR1 KALRN KCNA4 KCTD12 LDHA MAP1A MAP2 MAPT MDH1 MDH2 MTOR NCAM1 NCAM2 NCDN NDUFA10 NDUFA5 NDUFS4 NDUFV1 NRXN1 NRXN2 OGDH PAK1 PC PCDH1 PDHB PHB1 PHB2 PI4KA PPIA PPP1CA PPP1R7 PPP2CA PPP2CB PPP3CA PPP3CB PRDX1 PRDX5 PRKACA PRKCA PRKCE PRKCG PSMA1 PTGES3 RAB10 RAB14 RAB1A RAB2A RAB3A RAC1 RALA RAPGEF4 RDX RHOA RHOB ROCK1 RTN4 RYR2 SDHB SEC22B SEPTIN11 SEPTIN3 SEPTIN4 SEPTIN9 SHANK3 SLC1A3 SLC25A11 SLC25A22 SLC25A3 SLC25A5 SLC4A4 SNAP25 SPTB STIP1 STX1B STXBP1 SUCLA2 SUCLG1 SV2A SYN1 SYN2 SYNGAP1 SYNJ1 SYT1 SYT7 TPI1 TUBB UBA1 UBR4 UCHL1 USP5 VAMP2 VDAC1 VDAC2 VDAC3 VIM VPS35 VSNL1 YWHAE YWHAH YWHAQ YWHAZ
